Source: Rummagene, which extracts columns of genes from supplementary tables. Genes are given as human symbols even where the study used another organism, and not in the table's order.

Genes (35): ACAD9, ALB, ALDOA, ANXA2, ATP2A1, AZGP1, BRD4, CTNNA1, DDX3X, DDX5, DSG1, DSP, EEF2, HSP90AB1, HSPA1B, HSPA8, HSPD1, IGF2R, ITGAV, ITGB1, JUP, KRAS, KRT1, KRT80, KRT9, LAMP1, LMNB1, LTF, PKM, PLEC, RPS4X, TFRC, TRIM21, TUFM, VIM
Column: 4813571.f5.doc-0-Gene_Name
Caption: Supplementary Table S2: proteomic analysis of proteins link by DSC2  Click here for additional data file

Paper: PMC9473342
